Paper: PMC8758496
Source: Rummagene, which extracts columns of genes from supplementary tables. Genes are given as human symbols even where the study used another organism, and not in the table's order.

Column: 41380_2020_926_MOESM1_ESM.docx-1-Gene_name
Caption: (ThermoFisher Scientific) allowing Cas9 and gRNA expression. Homology-directed repair was induced by co-transfection of 7**1**  supplemental material
Genes (180): ZNF451, RAB11FIP2, SLC6A9, ARPP21, MBD1, CALCOCO1, VAMP2, HOXB3, HOXB9, LBR, SSX2IP, DLGAP2, EPHA7, SEMA3A, TAF8, YWHAG, LSM11, GPRC5B, HTR2C, JAKMIP2, RAP2C, GRIA3, SELENON, EDEM3, FERMT2, NYNRIN, ITGB1, CSRNP2, PLCB4, XKR6, VEZT, SENP7, ITPRID2, SIX4, ACBD5, TBCEL, PBX1, NAV2, ZRANB1, CMIP, MAP3K9, PCDHGA4, PRDM4, RAB15, TLL2, RELCH, GDF11, SEMA3F, PARP8, UNC5D, MAP7, GPR20, NNAT, RBM12, HS6ST2, SASH1, ABCC5, PAX2, MEX3D, ANKRD10, MARCKSL1, YWHAQ, RYBP, BICD2, PARP1, IRF6, SLC25A32, FGF2, RAB34, ZBTB39, SKP1, HOXA5, NR3C1, ZNF326, DSEL, ZFY, LRTOMT, SPOPL, NIBAN2, ZC3H4, GULP1, SP6, ENSA, RBM6, TCEANC2, ARFGEF2, EDNRB, SNX6, KDM2A, TXNDC12, CHP1, SIAH1, NPTX1, TRAM2, SEMA4B, STRN, PHLPP2, KDM3B, YAE1, CHD2, FBXW11, ANO6, CEP135, FAT2, PPM1L, CAB39, RGS9BP, NOL4, KTN1, ARSD, TRIM35, IQGAP2, ZNF555, CBL, MAP4K5, PEX5, SEC23A, ABCD1, PXN, PSD3, STOX2, TTPAL, SLC30A4, TRAK2, LIMD1, NAV1, OLFM1, MPC2, IL13RA1, NTF3, CUL2, ABCA9, FBLIM1, RORB, WARS2, RELT, EVA1C, TBC1D15, ABLIM2, GNA12, SOD2, EYS, RBM3, CACUL1, MACO1, SENP6, PPP1R2, YOD1, ARHGAP35, PRR15, POLE3, TMEM87A, TMX4, RAB3IP, WWC2, KAT6A, AFF2, IGDCC3, CNTNAP5, TOM1L2, PLD2, UBE2K, ZBTB41, ATP6V0D2, MPZL1, ARNT, PCDHGA3, RIMOC1, CTDSPL2, KLF6, ACADSB, LHX6, ZNF439, NAA50, TTF1, SESN1, MED12L, TAOK1, ADGRB3, URM1
